Source: Rummagene, which extracts columns of genes from supplementary tables. Genes are given as human symbols even where the study used another organism, and not in the table's order.

Genes (38): BEND4, C1QB, CCDC184, CD93, CHST3, CHST6, DUSP6, ERBIN, FKBP5, FLRT1, GABRE, GAD1, GAD2, HILPDA, IKZF2, IRAG1, ITPKB, KDM5D, LMNA, MTHFD2, MVP, NCALD, NXPH2, PCSK1, PMP22, PSAT1, PXDC1, RASL12, RPH3A, SERPINA3, SERPINB1, SLA, SLC2A5, SPP1, TMEM176A, TNFRSF11B, YBX3, ZNF385D
Column: 12035_2026_6169_MOESM1_ESM.xlsx-Sheet1-genesymbol

Genes (1519): A1BG, A2M, AASDH, ABCB4, ABCB8, ABHD1, ABHD12, ABI3BP, ABRA, ACADVL, ACKR5, ACMSD, ACOT8, ACOX2, ACSS3, ACTA2, ACTL6A, ACTN4, ACTR3C, ADAM17, ADAM21, ADAM22, ADAM28, ADAMTS16, ADAMTS2, ADAMTS4, ADAR, ADCY10, ADCY3, ADRM1, AEBP1, AFAP1L2, AGBL3, AGPAT4, AIMP2, AK5, AKAP11, AKAP13, AKAP19, AKIRIN2, AKT1, ALDH1A3, ALDH1L2, ALDH3A2, ALDH6A1, ALG14, ALG6, ALK, ALOX12, AMMECR1, AMZ1, ANGPTL1, ANGPTL3, ANGPTL4, ANKDD1A, ANKFY1, ANKH, ANKRD13A, ANKRD23, ANKRD28, ANKRD34A, ANKRD37, ANKRD42, ANKRD53, ANKRD6, ANO7, ANTXR1, AP1G2, AP3M1, APAF1, APBB2, API5, APOBEC4, APPL2, AQP11, AQP4, ARB2A, ARF4, ARFGEF1, ARG1, ARHGEF33, ARHGEF39, ARIH2, ARL3, ARMC2, ARMC8, ARRDC1, ART4, ARVCF, ASAP2, ASF1A, ASIC3, ASPG, ASPH, ASPHD2, ASTE1, ATAD1, ATAD2B, ATF7IP2, ATG14, ATG16L2, ATIC, ATP13A5, ATP5PD, ATP6V0E2, ATP6V1B1, ATP6V1C2, ATXN7, AVEN, AVIL, AVL9, AXL, B3GNT5, B4GALT3, B9D1, BAALC, BACE1, BANF1, BAP1, BASP1, BBIP1, BBOF1, BBOX1, BBS4, BCAN, BCAR3, BCDIN3D, BCL2L12, BCL9, BCO1, BCS1L, BEAN1, BEST1, BICDL2, BID, BIK, BLCAP, BLTP3A, BMX, BRAT1, BRD3, BRF2, BRI3, BRSK2, BSCL2, BSDC1, BSN, BTBD6, BTD, C10orf105, C11orf42, C12orf56, C12orf60, C19orf25, C1QBP, C1QL3, C1QTNF7, C1orf54, C2CD5, C2orf76, C3orf62, C4orf51, C6orf120, CA14, CA4, CABLES1, CABLES2, CACFD1, CACNA1C, CACNA2D4, CACNB3, CALML4, CAPN12, CAPN2, CARM1, CASKIN2, CASP6, CBY1, CBY3, CC2D1B, CCDC110, CCDC196, CCDC200, CCDC25, CCDC78, CCDC97, CCN4, CCNB2, CCNF, CCNG1, CCNI, CCNI2, CD37, CD4, CD68, CDC14B, CDC40, CDC42BPB, CDCA7L, CDHR2, CDHR5, CDK11B, CDK13, CDKL1, CDKN2B, CDT1, CEACAM1, CEACAM8, CELA2B, CELSR2, CEP15, CEP63, CEP68, CEP72, CEP76, CEP83, CEP85, CERK, CERKL, CFAP43, CHAD, CHAF1A, CHDH, CHERP, CHKA, CHN2, CHRM2, CHRM5, CHRNB2, CHST9, CHUK, CIBAR1, CIPC, CISD2, CLCC1, CLCN2, CLDN10, CLDN22, CLEC5A, CLN5, CLTC, CLYBL, CMTM3, CMTM4, CMTR1, CNN3, CNNM2, CNNM4, CNOT1, CNTN2, COG5, COL10A1, COL17A1, COL1A1, COL20A1, COL3A1, COL4A4, COL5A1, COL5A3, COL6A3, COL6A6, COMMD1, COMMD9, COMT, COPB2, COPG2, CORO1B, COX11, COX15, CPB2, CPEB2, CPT2, CRACR2B, CRELD1, CRIM1, CRNKL1, CRYBA1, CS, CSGALNACT1, CSNK2A2, CSPP1, CSTPP1, CTDSP2, CTNNA1, CTNNB1, CUL7, CXCL17, CXXC1, CYB5R2, CYC1, CYP2A6, CYP2A7, CYP2R1, CYP2W1, CYP3A4, CYP3A5, CYP4A11, CYP51A1, CYREN, DAAM1, DAZAP2, DBNL, DCAF10, DCAF8, DCBLD2, DCLRE1C, DCPS, DDHD2, DDX53, DDX54, DEAF1, DEFB131B, DENND10, DENND1A, DENND1B, DENND2D, DENND3, DENND4A, DENND4C, DENND6A, DGAT2L6, DHODH, DHRS1, DHRS12, DHRS7, DHX38, DICER1, DIMT1, DIP2A, DIS3L, DLAT, DLG4, DLK2, DLX1, DMAC2L, DMTF1, DNAAF19, DNAAF8, DNAH11, DNAH3, DNAH9, DNAJA4, DNAJC11, DNAJC16, DNAJC2, DNAJC3, DNAJC7, DNLZ, DOCK3, DPCD, DPH5, DRC2, DRC5, DSTN, DUOX1, DUSP16, DYNC2I2, DZIP1, E2F5, EGLN1, EHBP1, EHD3, EIF2A, EIF2D, EIF2S2, EIF5A, EIF5B, ELMO2, ELMO3, ELOA, ELOVL2, ELP4, ELP5, EMILIN3, EML5, ENPEP, ENTPD1, ENTPD3, ENTPD7, ENTREP2, EPAS1, EPB41, EPB41L5, EPHX1, EPN3, EPX, ERBB3, ERI2, ERLEC1, ERMAP, ERMP1, ERP29, ERP44, ESCO2, ESRP2, ESYT1, ETFBKMT, ETFRF1, EVA1C, EVC, EVL, EXOSC10, EYA4, EYS, F2RL2, F5, FABP3, FADS2, FAM13C, FAM151A, FAM162A, FAM169A, FAM184A, FAM184B, FAM193B, FAM227B, FAM234A, FAM86B1, FAM86B2, FAM8A1, FAM90A1, FANCB, FANCC, FANCL, FARP1, FARP2, FASTKD3, FAXDC2, FBP2, FBXL13, FBXL2, FBXL4, FBXO10, FBXO30, FBXO32, FBXO6, FCHSD1, FDPS, FEM1B, FEN1, FGD6, FGF1, FGL2, FHL2, FHOD1, FHOD3, FICD, FILIP1, FIMP1, FKBP14, FMNL2, FMO2, FMO3, FNDC8, FNDC9, FOXH1, FRMD3, FRMD4A, FRYL, FSD2, FSIP1, FSIP2, FUCA2, FUT2, FXR1, GAD1, GALNT11, GALNT7, GAREM2, GARIN6, GASK1B, GBA2, GBP3, GCA, GCFC2, GCM2, GCSAM, GDF7, GDI2, GEMIN7, GFAP, GFM1, GGA1, GIT2, GJA4, GLB1L2, GLE1, GLS, GLYCTK, GNAZ, GNG3, GNL3, GNPDA1, GNPDA2, GOLPH3L, GON4L, GP1BA, GPAT2, GPATCH11, GPATCH4, GPC6, GPM6B, GPR162, GPR17, GPR171, GPR18, GPR183, GPR22, GPR34, GPR37L1, GPR39, GPR68, GPR82, GPR84, GPR87, GPRC5B, GPT, GREB1L, GRHPR, GRIK1, GRIN3A, GRM7, GSK3B, GSN, GTF3C3, GUF1, GYG1, GZF1, H1-10, HACD4, HADHA, HAT1, HCFC1R1, HDAC7, HDAC9, HDGFL3, HEATR1, HEATR4, HEPHL1, HEPN1, HEXD, HIBCH, HIVEP2, HNRNPA3, HNRNPL, HOMER2, HOXA10, HOXA2, HOXA3, HPS4, HRNR, HROB, HS3ST1, HS3ST5, HSD11B2, HSD3B7, HSP90AB1, HSP90B1, HSPA14, HSPA9, HVCN1, HYAL1, HYCC2, ICAM2, ICAM3, ICMT, IDH3A, IER5L, IFI35, IFIT1, IFIT2, IFIT3, IFT172, IGF2BP3, IGL, IGSF10, IGSF8, IKZF4, IL1A, IL1B, IL23A, IL7, ILF2, INF2, INIP, INO80D, INSL3, INSYN2A, INTS12, INTS6, INTS8, IQCK, IRAG2, IRGQ, ISLR, ITGA2, ITGA4, ITGB3, ITGBL1, ITPR3, ITSN2, JAG1, JAM2, JARID2, JAZF1, JMJD8, KANK3, KAT5, KATNA1, KATNAL2, KAZN, KBTBD12, KCNC1, KCNH1, KCNH8, KCNK15, KCNQ1, KCNRG, KCNS2, KDELR3, KDM2B, KHK, KHNYN, KIF2C, KIF9, KLB, KLHDC4, KLHL10, KLHL35, KMT2A, KMT2C, KMT2E, KRAS, KREMEN2, KRR1, KRT8, KRTCAP3, KY, L3MBTL4, LAMA2, LAMA4, LBHD1, LDHAL6A, LDLRAD2, LEAP2, LEO1, LETMD1, LHFPL3, LHX4, LIFR, LIMD1, LIMS2, LIN54, LIPE, LMO3, LMOD1, LMTK1, LOC101929937, LOC105371932, LOC105375947, LOC105376722, LOC105377015, LOC107984890, LOC107985729, LOC124900193, LOC124900276, LOC124900338, LOC124900386, LOC124900647, LOC124901110, LOC124901229, LOC124901234, LOC124901355, LOC124901483, LOC124902206, LOC124902361, LOC124902806, LOC124902876, LOC124902886, LOC124902898, LOC124903317, LOC124903757, LOC124904304, LOC124904409, LOC124904708, LOC124905331, LOC124905948, LOC124906109, LOC124906262, LOC124906280, LOC124907900, LONP1, LOX, LOXL2, LOXL3, LOXL4, LPCAT3, LPIN2, LRBA, LRCH3, LRIG1, LRRC14, LRRC17, LRRC34, LRRC4, LRRC40, LRRC47, LRRC55, LRRC61, LRRC7, LRRN1, LRRN3, LRRTM1, LRRTM2, LYRM2, LZTR1, M6PR, MAB21L2, MACROH2A1, MAFK, MAGEE2, MAK16, MAML3, MAN2B2, MAP1B, MAP3K14, MAP3K2, MAP3K3, MAPK13, MAPK7, MAPKAPK5, MARCHF1, MATCAP1, MATN1, MBNL3, MCM3AP, MCPH1, MCTP1, MDN1, ME3, MED19, MED26, MED28, MEF2C, MEIOC, MELTF, METTL17, MFAP1, MFAP4, MFSD11, MFSD2B, MGAT4B, MGAT5, MGST1, MGST2, MIA3, MIB2, MICAL1, MIPOL1, MLANA, MLH3, MLX, MMP19, MMP24OS, MNMIP1, MNS1, MOB1A, MOCS1, MORN4, MPHOSPH8, MPND, MPPE1, MROH8, MROH9, MRPL16, MRPL34, MRPL35, MRPL40, MSC, MST1, MT-ND5, MTERF2, MTERF4, MTF1, MTG1, MTHFD1, MTHFD2, MTMR10, MTMR7, MTREX, MTRF1L, MTRR, MTSS2, MUC3A, MUSK, MXD1, MXD3, MXI1, MYBPHL, MYCBP2, MYEF2, MYH16, MYH3, MYL5, MYLK, MYNN, MYRF, NAB2, NADK2, NANOS1, NAP1L5, NASP, NAV1, NAV2, NBPF8, NCAPD3, NCAPG, NCBP2, NCF2, NCOA4, NDRG4, NDST3, NDUFV2, NECAP2, NEK4, NEK5, NELFCD, NEMP2, NEURL1, NFIB, NFYB, NIPA2, NIPBL, NKAIN4, NKAPD1, NKTR, NLRC3, NLRP9, NME6, NMNAT2, NMNAT3, NNAT, NNT, NOC2L, NOC3L, NOL8, NOP16, NOSIP, NPEPPS, NPR2, NQO1, NR1D1, NR1H3, NR1I3, NR3C2, NRDC, NRIP2, NSA2, NSG1, NSMCE4A, NT5C2, NTMT1, NUBP1, NUDCD2, NUDT3, NUDT4, NUDT5, NUDT6, NUMB, NUP155, NUP210L, NUTM2G, OBSL1, ODAD3, OFD1, OGFOD1, OIP5, OLFML1, OPN1SW, OR13H1, OR2A1, OR51I2, OR51M1, OR52D1, ORAI2, OVOL3, OXNAD1, P2RY12, P2RY13, P2RY14, PAGR1, PAH, PAICS, PANK2, PAPLN, PAPPA, PAPSS2, PARD6G, PARP9, PAX6, PAXBP1, PBRM1, PCBP2, PCF11, PCGF1, PCGF5, PCNP, PCP2, PCSK1, PCSK7, PDAP1, PDC, PDCD1LG2, PDCD4, PDE12, PDE1A, PDE3B, PDE4D, PDE6B, PDK2, PDK3, PDSS1, PDZD2, PEA15, PEX1, PEX10, PEX11G, PEX5L, PEX6, PGAM2, PHC1, PHC3, PHEX, PHF24, PHIP, PHKG2, PHLPP2, PHYHIPL, PI4K2A, PI4KB, PIAS1, PIAS4, PKD2L2, PKIA, PKMYT1, PLAC9, PLAT, PLBD1, PLCD1, PLCG1, PLEKHG1, PLEKHG4, PLEKHG6, PLEKHH1, PLEKHJ1, PLP1, PLP2, PLPP6, PLS1, PLXNA4, PM20D2, PMEL, PMM1, PMM2, PNO1, PNPO, PNRC2, PODXL, POLA2, POLE2, POLR3E, POMGNT1, POU2AF3, PPARA, PPAT, PPFIA1, PPFIBP2, PPIB, PPIL2, PPM1E, PPP2R2A, PPP2R2D, PPP2R5A, PPP3CC, PPP6R2, PPRC1, PPT1, PRC1, PREPL, PRICKLE4, PRKAG3, PRKAR1A, PRKCQ, PRKCZ, PRKD3, PROCA1, PRPF18, PRPS1, PRR19, PRR33, PRRT2, PRSS12, PRSS48, PRSS51, PRSS54, PRUNE2, PSIP1, PSMB7, PSMC4, PSMD5, PTCH1, PTK6, PTPN18, PTPN21, PTPN5, PTPN7, PTPRB, PTPRC, PTPRG, PTPRN, PTPRS, PTRH1, PTRH2, PVRIG, PZP, QRFP, R3HDM2, RAB1A, RAB23, RAB41, RAB6B, RAD21, RAD52, RAET1E, RAG2, RANBP3L, RANBP9, RAP1B, RAPGEFL1, RAPH1, RARRES1, RASA1, RASGRF2, RAVER2, RBIS, RBL2, RBP1, RBP2, RBP5, RBPMS, RCAN2, RCC1L, RCE1, REC114, RELL1, RETREG1, REV3L, RFC5, RFPL1, RFTN1, RFX4, RGS11, RGS17, RHBDD3, RHBDL2, RHBG, RHCG, RIC3, RIGI, RIIAD1, RINT1, RIPOR1, RIPOR3, RIT1, RMDN1, RMP64, RNF13, RNF141, RNF146, RNF157, RNF167, RNF168, RNF213, RNF214, RNPEP, ROGDI, RPAP1, RPL10, RPL12, RPL31, RPL35A, RPP38, RPS23, RPS3A, RPS6, RRBP1, RSRP1, RTRAF, RUFY1, RUFY2, RUNDC1, RUNX2, RUSC1, RUVBL1, RWDD2A, RXFP4, S100A5, SAMHD1, SARM1, SARNP, SATB2, SCAMP1, SCN4B, SCN8A, SCN9A, SCRG1, SCTR, SCUBE3, SDCBP, SDHC, SEC61A1, SECISBP2, SEMA6A, SENP1, SENP2, SEPTIN4, SESN1, SET, SETD1B, SETMAR, SGPP2, SH2D3A, SH3GL1, SHISA6, SHMT2, SHPRH, SHTN1, SIDT1, SIDT2, SIRT1, SKA2, SKIDA1, SKP2, SLAMF9, SLC15A1, SLC15A3, SLC16A14, SLC16A4, SLC19A1, SLC1A5, SLC22A23, SLC22A4, SLC24A1, SLC24A5, SLC25A15, SLC25A26, SLC25A4, SLC26A6, SLC26A8, SLC26A9, SLC27A5, SLC28A2, SLC29A2, SLC2A12, SLC30A5, SLC30A7, SLC35B4, SLC35D1, SLC35D4, SLC35G6, SLC36A1, SLC37A2, SLC38A4, SLC39A10, SLC3A1, SLC46A2, SLC47A2, SLC48A1, SLC4A5, SLC5A10, SLC5A2, SLC5A4, SLC66A1, SLC66A3, SLC68A1, SLC71A2, SLC7A10, SLC7A14, SLC7A6, SLC7A6OS, SLC7A7, SLC9A5, SLC9C1, SLFNL1, SLTM, SMAD9, SMAP1, SMARCC2, SMC1B, SMG6, SMIM14, SMIM18, SMPDL3A, SMTNL1, SNAP23, SNAPC3, SNCAIP, SND1, SNED1, SNF8, SNW1, SNX22, SNX25, SON, SOS1, SOX10, SOX12, SP110, SP140, SPAST, SPATA1, SPATA12, SPATA21, SPATA31H1, SPATA46, SPCS1, SPDYE10, SPDYE12, SPDYE18, SPDYE3, SPEG, SPEN, SPHK2, SPINK8, SPMIP1, SPOCK1, SPON1, SPOUT1, SPRN, SPRYD3, SPTB, SPTBN2, SPTLC3, SRA1, SREBF1, SRGAP1, SRMS, SRP72, SRPRB, SRR, SRRM5, SRSF12, SS18L2, SSBP3, SSBP4, ST6GALNAC2, ST7L, STAG1, STAG3, STARD9, STAT1, STAT6, STEAP4, STK17A, STK32A, STKLD1, STRA6, STRADA, STRBP, STUB1, STX17, STX18, STX7, STXBP1, SULF2, SULT1C2, SULT1C3, SUMF2, SUN2, SUSD5, SUV39H1, SWT1, SYCE2, SYCP2, SYDE2, SYNE2, SYNPO2L, SYNPR, SYT1, SYT9, SYTL4, TADA1, TAF9B, TAGAP, TAPBPL, TBC1D10C, TBC1D7-LOC100130357, TBC1D8, TCP1, TCTN1, TDRD6, TEK, TENM2, TFB1M, THBS1, THBS3, THOC6, THSD7A, THTPA, TIMP3, TINF2, TIRAP, TJP3, TKFC, TLR2, TM6SF1, TMBIM1, TMC3, TMCO6, TMED1, TMED4, TMEM115, TMEM132A, TMEM139, TMEM150A, TMEM179B, TMEM198, TMEM220, TMEM223, TMEM252, TMEM263, TMEM266, TMEM39A, TMEM51, TMEM62, TMEM63A, TMEM91, TMT1B, TNC, TNK1, TNNI1, TNRC18, TNRC6C, TOM1L1, TONSL, TOP1, TOP1MT, TOP2B, TOR1A, TOX4, TP53I3, TP73, TPCN1, TPGS2, TPPP, TPT1, TRAF3IP2, TRAF7, TRAM2, TRAPPC13, TRB, TREH, TRG, TRHDE, TRIM23, TRIM37, TRIM44, TRIM66, TRIM7, TRNP1, TRPA1, TRPC5, TRUB2, TSC1, TSC2, TSC22D2, TSEN54, TSHZ2, TSLIG2, TSLIG3B, TSPAN11, TSPAN32, TSPO2, TSR1, TSR3, TSSK2, TSTD2, TTC19, TTC23, TTC23L, TTC28, TTC39A, TUB, TUBGCP4, TULP1, TXNDC11, TYMS, TYW5, UBAP1, UBAP2, UBE2E1, UBE2N, UBE3A, UBTF, UCHL5, UFM1, UFSP2, UGP2, UNC5C, URM1, USF3, USH2A, USP1, USP17L2, USP17L7, USP35, USP45, USP47, USP49, USP54, USP6, VAMP1, VAT1, VPS13A, VPS33B, VPS37A, VPS45, VPS9D1, VSIG8, VWA3B, VWA5B2, WDR20, WDR26, WDR54, WDR5B, WDR83, WDR90, WDR93, WNK3, WNT2B, WWP1, XPO1, XYLT2, YARS2, YIF1A, YY1, ZBED3, ZBTB32, ZBTB44, ZBTB47, ZBTB8A, ZC2HC1A, ZC2HC1C, ZC3H8, ZDHHC24, ZDHHC6, ZEB1, ZFHX2, ZFHX3, ZFP28, ZFP69, ZFPM1, ZFPM2, ZFYVE19, ZIC4, ZMYND11, ZNF101, ZNF140, ZNF142, ZNF175, ZNF205, ZNF224, ZNF227, ZNF233, ZNF24, ZNF263, ZNF3, ZNF324, ZNF350, ZNF354C, ZNF385D, ZNF410, ZNF436, ZNF44, ZNF462, ZNF473, ZNF486, ZNF497, ZNF518A, ZNF529, ZNF546, ZNF550, ZNF551, ZNF571, ZNF576, ZNF584, ZNF586, ZNF587, ZNF629, ZNF641, ZNF646, ZNF660, ZNF710, ZNF711, ZNF740, ZNF749, ZNF750, ZNF789, ZNF829, ZNF850, ZNF862, ZNF880, ZNHIT2, ZPBP, ZSCAN1, ZSCAN16, ZSCAN18, ZSCAN22, ZSCAN30
Column: 12035_2026_6169_MOESM3_ESM.xlsx-Sheet1-genesymbol

Genes (248): ACAT2, ACBD6, ACSS3, AHNAK, ANK1, ANKRD22, ANKRD9, APAF1, ATP8A2, AVEN, B3GNT9, BASP1, BEND3, BMP7, C19orf25, C19orf81, C1QL3, C1orf54, C8orf88, CACNA1A, CACNA1B, CALU, CCDC159, CCNI2, CDHR2, CDHR3, CDKN2AIP, CDON, CEBPG, CENPF, CFAP45, CFAP53, CHEK1, CHN2, CHORDC1, CLEC20A, COL26A1, COL27A1, COL2A1, COL5A1, COL5A2, CPE, DGKI, DHX38, DHX8, DPYSL3, DRC5, EFEMP1, EIF5A, ELP4, EMILIN3, ENPP2, ENTREP2, EPN3, ETFBKMT, EVC, FAM13C, FAM180B, FAT2, FBXO25, FBXW7, FLNC, FOXA2, FOXH1, FOXJ1, FRMD3, GAP43, GCA, GDPD5, GIT1, GLB1L2, GNAO1, GNG2, GNPDA2, GNRHR, GPR55, GRIN1, GRIN2D, GRM3, GULP1, HEXIM1, HEXIM2, HIBCH, HLCS, HNRNPA3, HOXA3, HOXA4, HSD3B7, HSP90B1, IFT54, IGSF8, IKZF2, IMPG1, INA, INPP5A, INSIG1, IP6K2, IRGM, IRS1, ITGB1, KCNJ3, KCNK15, KCNMA1, KHK, KIF3C, KLF12, KLHDC4, KLHL14, KLHL34, LAMA5, LHFPL4, LHX4, LHX9, LOC124902206, LOC124903698, LRIT2, LRRC75A, MAB21L2, MAP7D2, MCM2, MKI67, MLYCD, MMP14, MMP24OS, MMRN1, MPPE1, MPV17L2, MRPL35, MRS2, MUC3A, NCAN, NEK8, NES, NFE2L1, NKAPD1, NME7, NOC3L, NOS3, NRN1, NRXN1, NSG2, NTPCR, NUB1, NUBP1, NUDT4, ONECUT3, ORC4, P2RX6, P4HB, PBXIP1, PCDH18, PDE8B, PDGFB, PDIA4, PDK2, PDPK1, PHACTR3, PIANP, PIGK, PIWIL1, PLEKHA5, PLEKHG3, PLEKHH2, PLXNA4, PM20D2, PODXL, PPIL2, PPP1R12B, PRPF39, PRR19, PSMF1, PTER, PTGIR, RABL6, RFPL1, RFX4, RIC8B, RIF1, RIMS1, RNF157, RPL6, RUNX1T1, RWDD2B, RYR3, SBSPON, SEMA3D, SERPINA12, SERPINF1, SH3PXD2A, SHH, SLC13A5, SLC16A14, SLC7A5, SLC7A6OS, SLF2, SLIT2, SMAP1, SMARCD3, SMNDC1, SMPD4, SNCAIP, SNED1, SNX20, SPINK5, SPON1, SPRYD4, SPTBN5, SRPRB, ST6GALNAC5, STC2, STK24, STK3, STK32A, STMN2, STMN3, STX18, TBC1D1, TBC1D8, TCF3, TCP1, TDRD6, TENM1, TLDC2, TLR2, TMEM178B, TPPP3, TPSG1, TRAF7, TSSK2, TYMP, UNC13A, UNCX, VAC14, VAT1L, VDAC2, VGF, VPS37A, VSNL1, VSTM2B, VSTM2L, VTI1B, WWOX, YBX3, ZBTB32, ZNF217, ZNF224, ZNF740, ZSCAN2
Column: 12035_2026_6169_MOESM4_ESM.xlsx-Sheet1-genesymbol

Genes (170): ACBD6, ACVR2A, AMN1, ANGPTL6, ANKRD22, ANKRD9, B3GNT9, BEND3, C19orf81, CALR, CALU, CARMIL3, CASTOR2, CCDC40, CDHR3, CDK8, CDKN2AIP, CDON, CEBPG, CELF5, CELSR1, CENPE, CENPF, CETN2, CFAP45, CFAP53, CIMIP2C, CLEC20A, CLVS1, CMC1, CNTN1, COL2A1, COMMD10, CPE, DCX, DEGS2, DKKL1, DTHD1, DUSP6, EXOC7, FAM180B, FAT2, FKBP5, FLNC, FOXA2, GDPD5, GIT1, GNAO1, GNG4, GNRHR, GOLGA8A, GPR55, GRIN2D, GRM3, HDAC5, HEXIM1, HLCS, HOXA4, HOXB3, HPCAL4, HSBP1L1, HTRA2, IFT54, IMPG1, INPP5A, INSIG1, IP6K2, IRF3, ITSN1, KCNQ2, KDM5D, KIDINS220, KIF3C, KLF12, KLHL14, KLHL34, KLHL42, LAMA5, LHX9, LOC124903698, LRIT2, LRRC24, LSR, MAST1, MCM2, MDGA1, MED14, MKI67, MLYCD, MMRN1, MZT2B, NCAM1, NCAN, NEIL2, NEK8, NFE2L1, NFE2L3, NME7, NOL4, NR2C2, NTM, NTPCR, NUB1, NUP88, NYAP1, ONECUT3, ORC4, P4HB, PAFAH1B3, PCDH18, PCED1B, PDGFB, PDPK1, PIGK, PLK3, PRKAR2B, PRNP, PRPF39, PSMF1, RAB3B, RABL6, RANGRF, RIC8B, RIF1, RNF113A, RPL6, RUNX1T1, SBSPON, SCG3, SEMA3D, SEMA4C, SERPINA12, SETDB1, SH2D7, SHH, SHOX2, SLC13A5, SLC49A3, SLC7A5, SMARCD3, SMC2, SMPD4, SNX20, SPINK5, SPTBN5, SSTR5, STC2, STK24, STK3, TBC1D1, TMED5, TMED8, TMOD2, TMPRSS6, TNFRSF11B, TOP2A, TPPP3, TPSG1, TRIO, TSHZ1, TSPEAR, UNCX, VAC14, VSTM2B, VTI1B, WWOX, XBP1, ZFAND6, ZNF467, ZNF500
Column: 12035_2026_6169_MOESM6_ESM.xlsx-Sheet1-ND_only_AD_PD_n_258

Paper: PMC13759453 (part 1 of 2)
